Gene lists read by software from the paper's tables and supplementary files (Rummagene). Names were converted to human gene symbols, whatever the organism studied; row order is not kept.

Genes (6): PRB3, CLIC1, MSH5, BAG6, C6orf47, GPANK1
Column: pharmaceutics-17-01543.nxml-Table_4-Formulation; pharmaceutics-17-01543.nxml-Table_5-Formulation; pharmaceutics-17-01543.nxml-Table_6-Formulation

Paper: PMC12736198
